Paper: PMC9493395
Source: Rummagene, which extracts columns of genes from supplementary tables. Genes are given as human symbols even where the study used another organism, and not in the table's order.

Column: mmc1.docx-0-Gene
Caption: Supplemental Table S1
Genes (11): ADIPOQ, LPL, LIPE, FASN, SACK1A, FABP4, CS, ACSL1, DGAT2, PNPLA2, DGAT1
